Paper: PMC8179341 (part 1 of 2)
Source: Rummagene, which extracts columns of genes from supplementary tables. Genes are given as human symbols even where the study used another organism, and not in the table's order.

Column: SC-012-D0SC06327D-s002.xlsx-Enriched_proteins-Unnamed_1
Genes (315): ACAD11, ACADVL, ADAM9, ADGRF4, ADORA1, AKAP8L, ANXA2, ANXA3, ANXA4, ANXA5, ANXA6, APH1A, APOH, APP, AREG, ARF3, ARF4, ARF5, ARL8B, ASL, ATP11A, ATP11C, ATP13A2, ATP1A1, ATP1A3, ATP2B1, ATP2B4, ATP6AP2, ATP6V0C, ATP6V0D1, ATP6V1A, ATP6V1B1, ATP6V1E1, ATP7B, ATP8B1, ATP8B3, ATP9A, B2M, BASP1, BORCS8, BRAT1, C1orf159, C3, C4A, C5, C5AR2, C5orf15, CACYBP, CALHM2, CAND2, CAPN1, CAPNS1, CCT4, CCT5, CCT8, CD81, CD9, CD99, CFI, CHMP6, CHP1, CLDN3, CLDN4, CLDN7, CLDN9, CLEC3B, CLSTN1, CLTCL1, CNNM2, COMP, CPSF1, CRABP2, CSNK1G2, CST3, CTDSP1, CTNNA1, CTSA, CTSV, CUL1, CXCL16, CYFIP1, DDX6, DDX60L, DKK1, EEF1A2, EFEMP1, EFNA1, EIF4H, EXOC4, EZR, F2, F5, FAM174B, FAM177A1, FARSB, FBLN1, FHL1, FIS1, FKBP3, FKBP4, FLOT1, FLOT2, FLVCR2, FXYD3, GALC, GAPDH, GAPDHS, GC, GDF15, GINM1, GLG1, GLIPR2, GNA14, GNAQ, GNAS, GNAT3, GNB1, GNB2, GNB3, GNG12, GOLGA7, GPC4, GPC6, GPM6B, GREB1, GSN, HBA1, HBZ, HLA-B, HLA-C, HMGN2, HNRNPD, HYAL2, IDUA, IFITM1, IGF2, IGFBP2, IGFBP4, IGFBP5, IGLL5, IHH, IMPDH2, IQGAP1, ITIH1, ITIH2, ITIH3, ITM2B, KNG1, KRTCAP3, LFNG, LGALS1, LGALS3, LGALS8, LIN7C, LITAF, LRRC8D, LSR, LTBP1, LTF, LY75, LYN, MARCKS, MARCKSL1, MARVELD1, MARVELD2, MARVELD3, MASP1, MDK, MFSD1, MGAT1, MGMT, MMP15, MPP2, MPP7, MREG, MTX1, MYADM, MYH14, MYOF, NAA16, NCKAP1, NDRG1, NECTIN4, NHERF1, NQO1, NRAS, NSF, OCLN, PCDHGB5, PCNX1, PEBP1, PHB1, PHB2, PICALM, PIK3IP1, PLCB3, PLEC, PLG, PLOD1, PPIAL4G, PPIC, PRCP, PRKACA, PRLR, PROS1, PSMG1, PTP4A2, QSOX1, RAB11A, RAB13, RAB14, RAB1A, RAB1B, RAB21, RAB22A, RAB2A, RAB32, RAB35, RAB38, RAB39B, RAB3D, RAB5B, RAB7A, RAB8A, RAB8B, RAB9A, RALA, RANBP2, RAP1A, RAP1B, RAP2A, RAP2B, RAP2C, RDX, RELL1, RHBDF2, RHOA, RHOC, S100A13, SCN4A, SCRIB, SDC1, SDC2, SDC3, SDC4, SEC16A, SEC31A, SEMA3B, SEMA4D, SERPINC1, SERPINF1, SERPING1, SFT2D2, SH2D4B, SHH, SHISA2, SHISA5, SLC16A1, SLC16A10, SLC16A3, SLC16A7, SLC2A1, SLC35F2, SLC35F6, SLC39A1, SLC39A3, SLC48A1, SLC49A4, SMIM1, SMIM5, SPATA7, SPRED2, SPTBN1, SPTBN2, STEAP3, STK11IP, STX12, STX4, STX7, SUCO, SYT10, TBCB, TCAF2, TCEAL4, TCP1, TEAD2, TEX2, TF, TGFBR1, TGOLN2, TIMP1, TMEM138, TMEM150C, TMEM231, TMEM50A, TNFRSF10A, TNFRSF10B, TNFRSF21, TNPO2, TPD52L2, TRPV3, TTN, TXNIP, UBE3C, VAMP8, VASP, VAT1, VOPP1, VPS35, VTI1B, XPO1, XPR1, ZDHHC14, ZDHHC18, ZDHHC9

Column: SC-012-D0SC06327D-s003.xlsx-N-glycosylation-Unnamed_1
Genes (326): ABCA1, ABCA12, ABCA2, ABCA5, ABCC1, ABCC2, ABCC3, ABCC5, ACE, ACKR3, ACP2, ACP3, ACVR1, ADAM10, ADAM15, ADAM17, ADAM22, ADCY9, ADGRG1, ADGRG6, AGRN, ALCAM, AMIGO3, ANO6, ANO9, ANTXR1, AREG, ATG9A, ATP1B1, ATP1B3, ATP6AP1, ATRN, BCAM, BMPR2, BSG, C19orf38, C1orf159, C1orf210, CACNA2D1, CACNA2D2, CADM1, CADM4, CALCR, CD109, CD22, CD276, CD44, CD47, CD55, CD58, CD59, CD63, CD82, CDC50A, CDC50B, CDH3, CEACAM5, CELSR1, CELSR2, CELSR3, CEMIP2, CLCN3, CLCN5, CLDND1, CLU, CNNM2, CNNM4, CPD, CPM, CSPG5, CXADR, DAG1, DCBLD1, DCBLD2, DSC2, DSG2, ECE1, EFCAB14, EFNB3, ELAPOR1, ELAPOR2, ELFN1, EMB, ENPP1, ENPP4, EPCAM, EPHA1, EPHA2, EPHA4, EPHB2, EPHB4, ERBB2, ERBB3, ERBB4, ESAM, FAM171A2, FAM174B, FAM234A, FAM234B, FAS, FAT1, FGFR3, FGFRL1, FREM2, FRRS1, FZD1, GBA1, GDPD5, GFRA1, GLMP, GOLM1, GP2, GPNMB, GRN, HCAR1, HEG1, HERC1, HGSNAT, HLA-A, HLA-B, HLA-DRB1, HLA-F, HYAL2, ICAM1, ICOSLG, IFNAR1, IFNGR1, IGF1R, IGF2R, IGSF1, IGSF3, IL10RB, IL13RA1, IL17RA, IL17RC, IL1RAP, IL4R, IL6ST, INSR, ITFG1, ITGA1, ITGA2, ITGA3, ITGA5, ITGA6, ITGAV, ITGB1, ITGB4, ITGB5, JAG1, JKAMP, KIAA0319L, L1CAM, LAMA5, LAMB1, LAMB2, LAMC1, LAMP1, LAMP2, LAMP3, LGALS3BP, LIFR, LMBRD1, LNPEP, LRBA, LRFN3, LRP1, LRP10, LRP4, LRP5, LRRC4B, LRRC8A, LTBR, LYPD3, M6PR, MEGF9, MELTF, MFAP4, MFGE8, MICA, MME, MPZL1, MPZL2, MRC2, MST1R, NAALADL2, NAGPA, NCAM2, NCR3LG1, NCSTN, NECTIN1, NECTIN4, NEO1, NOTCH1, NOTCH2, NOTCH3, NPC1, NPNT, NPTN, NRCAM, NRP1, NT5E, NTN1, OSMR, OSTM1, P2RX4, PANX1, PCDH1, PCDH9, PCDHGB4, PCDHGB5, PGAP6, PIEZO1, PLAUR, PLD3, PLPP1, PLPP2, PLTP, PLXNA1, PLXNB1, PLXNB2, PLXND1, PRNP, PROM2, PRSS23, PSAP, PTGFRN, PTK7, PTPRF, PTPRG, PTPRJ, PTPRK, PTPRS, PTPRU, PTTG1IP, PVR, RAET1L, RAMP3, RANBP2, RET, RNF130, RNF149, ROBO1, RYK, S1PR2, S1PR3, SCARB2, SCN1B, SDK1, SDK2, SEMA3C, SEMA4B, SEMA4C, SEZ6L2, SIDT1, SIDT2, SIRPA, SLC11A2, SLC12A5, SLC12A6, SLC12A9, SLC15A4, SLC1A4, SLC1A5, SLC22A5, SLC29A1, SLC2A1, SLC2A13, SLC39A14, SLC39A6, SLC3A2, SLC44A2, SLC45A4, SLC46A1, SLC4A7, SLC6A14, SLC7A1, SLC7A2, SLC9A7, SLCO3A1, SLCO4A1, SLCO4C1, SORL1, SORT1, SPINT2, SPPL2A, SPPL2B, ST14, STEAP3, SULF2, SUSD2, SYPL1, TACSTD2, TCTN2, TFRC, TGFBR2, THBD, THBS1, TLR2, TM2D1, TM2D3, TMEM132A, TMEM181, TMEM248, TMEM26, TMEM67, TMEM87A, TMEM9, TMEM94, TMEM9B, TMPRSS2, TNFRSF1A, TNFRSF21, TPBG, TRPC6, TRPV4, TSPAN13, TSPAN15, TSPAN3, TSPAN33, TSPAN6, TSPAN9, TYRO3, UNC5A, VASN, VSIG10

Column: SC-012-D0SC06327D-s004.xlsx-Protein_domain-Unnamed_1
Genes (238): ACAD11, ACADVL, ADAM9, ADGRF4, ADORA1, ANXA2, ANXA3, ANXA4, ANXA5, ANXA6, APOH, APP, AREG, ARF3, ARF4, ARF5, ARL8B, ASL, ATP11A, ATP11C, ATP13A2, ATP1A1, ATP1A3, ATP2B1, ATP2B4, ATP6V0C, ATP6V0D1, ATP6V1A, ATP6V1B1, ATP6V1E1, ATP7B, ATP8B1, ATP8B3, ATP9A, B2M, BRAT1, C3, C4A, C5, C5AR2, CACYBP, CAND2, CAPN1, CAPNS1, CCT4, CCT5, CCT8, CD81, CD9, CFI, CHP1, CLEC3B, CLSTN1, CLTCL1, CNNM2, COMP, CRABP2, CSNK1G2, CST3, CTDSP1, CTNNA1, CTSA, CTSV, CUL1, DDX6, DDX60L, EEF1A2, EFEMP1, EFNA1, EIF4H, EZR, F2, F5, FARSB, FBLN1, FHL1, FIS1, FKBP3, FKBP4, FLOT1, FLOT2, FLVCR2, GALC, GAPDH, GAPDHS, GC, GDF15, GLIPR2, GNA14, GNAQ, GNAS, GNAT3, GNB1, GNB2, GNB3, GNG12, GSN, HBA1, HBZ, HNRNPD, HYAL2, IDUA, IGF2, IGFBP2, IGFBP4, IGFBP5, IGLL5, IHH, IMPDH2, IQGAP1, ITIH1, ITIH2, ITIH3, KNG1, LGALS1, LGALS3, LGALS8, LIN7C, LRRC8D, LSR, LTBP1, LTF, LY75, LYN, MARVELD2, MASP1, MDK, MFSD1, MGAT1, MGMT, MMP15, MPP2, MPP7, MTX1, MYH14, MYOF, NAA16, NDRG1, NHERF1, NQO1, NRAS, NSF, OCLN, PCDHGB5, PEBP1, PHB1, PHB2, PICALM, PIK3IP1, PLCB3, PLEC, PLG, PLOD1, PPIC, PRCP, PRKACA, PRLR, PROS1, PTP4A2, QSOX1, RAB11A, RAB13, RAB14, RAB1A, RAB1B, RAB21, RAB22A, RAB2A, RAB32, RAB35, RAB38, RAB39B, RAB3D, RAB5B, RAB7A, RAB8A, RAB8B, RAB9A, RALA, RANBP2, RAP1A, RAP1B, RAP2A, RAP2B, RAP2C, RDX, RHBDF2, RHOA, RHOC, S100A13, SCN4A, SCRIB, SEC31A, SEMA3B, SEMA4D, SERPINC1, SERPINF1, SERPING1, SH2D4B, SHH, SLC16A1, SLC16A10, SLC16A3, SLC16A7, SLC2A1, SLC35F2, SLC35F6, SLC49A4, SPRED2, SPTBN1, SPTBN2, STEAP3, STK11IP, STX12, STX4, STX7, SUCO, SYT10, TBCB, TCAF2, TCP1, TF, TGFBR1, TIMP1, TNFRSF10A, TNFRSF10B, TNFRSF21, TNPO2, TRPV3, TTN, TXNIP, UBE3C, VAMP8, VASP, VAT1, VPS35, VTI1B, XPO1

Column: SC-012-D0SC06327D-s005.xlsx-Protein-protein_interactions-Table_S4_Protein-protein_interactions_extracted_from_IntAct
Genes (1970): A2M, AAK1, AASDHPPT, ABCA1, ABCB1, ABCC4, ABHD17A, ABHD4, ABHD5, ABHD6, ABI1, ABI2, ABI3, ABL1, ABLIM1, ABTB1, ACAD11, ACADVL, ACAT1, ACAT2, ACBD3, ACKR3, ACKR5, ACSL5, ACTA1, ACTB, ACTC1, ACTG1, ACTN1, ACTN2, ACTN3, ACTN4, ACTR1A, ACTR2, ADAM10, ADAM19, ADAM22, ADAM9, ADAMTS12, ADAMTSL2, ADAMTSL4, ADCK1, ADCY2, ADORA1, ADORA2A, ADRA1A, ADRA1D, ADRB2, ADSS2, AFDN, AFP, AGER, AGO2, AGR2, AGTR1, AGTRAP, AHCY, AHI1, AHSA1, AHSP, AIFM1, AIMP1, AIPL1, AK6, AKAP1, AKAP11, AKAP13, AKR1B1, AKR7A2, AKT1, ALCAM, ALDH7A1, ALDH9A1, ALDOB, ALOX15, ANK2, ANK3, ANKRD1, ANKRD46, ANKS1B, ANXA2, ANXA3, ANXA4, ANXA5, ANXA6, ANXA7, AOPEP, AP1M2, AP1S1, AP3D1, APBA1, APBB1, APBB2, APBB3, APC, APEH, APEX1, APH1A, APIP, APOA1, APOD, APOE, APOH, APP, APPBP2, APPL1, APPL2, AR, ARAP1, AREG, ARF3, ARF4, ARF5, ARF6, ARFIP1, ARFIP2, ARG1, ARHGAP1, ARHGAP45, ARHGDIA, ARHGEF11, ARHGEF16, ARHGEF19, ARHGEF4, ARHGEF7, ARID4B, ARIH1, ARL1, ARL13B, ARL8B, ARLN, ARMC8, ARMS2, ARPC2, ARPC3, ARRB1, ARSA, ASGR1, ASGR2, ASH1L, ASH2L, ASL, ASNSD1, ASPH, ATAD2B, ATF7IP, ATG9A, ATM, ATP13A2, ATP1A1, ATP1A3, ATP1B1, ATP2B1, ATP2B2, ATP2B4, ATP5F1B, ATP5F1D, ATP5MC2, ATP5MG, ATP5PF, ATP6AP2, ATP6V0C, ATP6V0D1, ATP6V1A, ATP6V1B1, ATP6V1E1, ATP6V1G1, ATP6V1G2, ATP7A, ATP7B, ATP9A, ATXN1, ATXN10, ATXN1L, ATXN2, B2M, B9D1, B9D2, BAAT, BACE1, BAG2, BAG3, BAG6, BAHCC1, BAIAP2, BAIAP3, BANF1, BANP, BASP1, BAZ2B, BBS1, BBS2, BCAP31, BCAR1, BCAS3, BCL2L13, BCL2L2, BCR, BDKRB2, BECN1, BEGAIN, BET1, BICD2, BID, BIRC5, BIRC6, BIRC7, BLZF1, BMP10, BNIP2, BNIP3, BNIP3L, BOC, BORCS8, BRAF, BRAT1, BSG, BSND, BST2, BTF3, BTRC, C11orf68, C1QBP, C1QTNF9, C1orf94, C3, C4A, C5, C5AR2, C9orf72, CACYBP, CALCOCO2, CALM1, CALR, CALU, CAMK2D, CAND1, CAND2, CANX, CAPN1, CAPN10, CAPN2, CAPN6, CAPNS1, CAPNS2, CAPRIN1, CAPZA1, CASC3, CASP6, CASP8, CAT, CAV1, CAVIN1, CBARP, CBFA2T2, CBFB, CBR1, CBR3, CCDC102B, CCDC14, CCDC180, CCDC57, CCDC88A, CCKBR, CCNC, CCND1, CCNF, CCNH, CCNY, CCR1, CCR2, CCR6, CCR9, CCT2, CCT4, CCT5, CCT7, CCT8, CD1A, CD1B, CD24, CD2AP, CD36, CD37, CD44, CD46, CD6, CD63, CD69, CD72, CD79A, CD81, CD82, CD8A, CD9, CD99, CDC25A, CDC34, CDC37, CDC42, CDC50A, CDC50B, CDC5L, CDC73, CDCA3, CDH1, CDH23, CDKN1A, CDKN1B, CDKN2A, CDON, CENPV, CEP120, CEP126, CEP290, CEP350, CEP55, CEP63, CEP70, CERS2, CERS4, CERT1, CFH, CFL2, CFTR, CHD2, CHD4, CHD9, CHGB, CHI3L1, CHMP1B, CHMP3, CHMP4B, CHMP6, CHP1, CHRM3, CHRM4, CHRM5, CHTF18, CIDEB, CISD2, CKMT1A, CLDN2, CLDN3, CLDN4, CLDN6, CLDN7, CLDN9, CLEC14A, CLEC17A, CLEC2D, CLEC3B, CLEC4G, CLIC1, CLIP4, CLN6, CLPP, CLSTN1, CLTC, CLTCL1, CMTM5, CMTM6, CNDP2, CNIH1, CNKSR1, CNNM3, CNOT8, COL4A5, COMMD1, COMP, COMT, COPB2, COPG1, COPS3, COPS5, COPS6, COQ8A, CORO1A, CORO2A, CORO7, COX5B, CPEB1, CPLANE2, CPLX4, CPNE3, CPNE8, CPSF1, CPSF6, CPT1A, CRABP2, CRAT, CREB1, CREB3, CREB3L1, CRHR1, CRK, CRNN, CRYBA4, CS, CSAD, CSDE1, CSF1R, CSNK1A1, CSNK1G2, CSNK2A2, CSNK2B, CSRP3, CST3, CSTB, CSTF2T, CTDSP1, CTLA4, CTNNA1, CTNNA3, CTNNB1, CTNND2, CTPS1, CTSA, CTSD, CTSL, CTSV, CTSZ, CUL1, CWC15, CXCR1, CXCR5, CYB561, CYB561A3, CYB5B, CYB5R3, CYBC1, CYBRD1, CYCS, CYFIP1, CYFIP2, CYLC2, CYSLTR2, DAD1, DARS1, DBN1, DCP1A, DCTN2, DCTPP1, DDIT4L, DDOST, DDT, DDX11, DDX17, DDX20, DDX21, DDX6, DEAF1, DES, DET1, DGKI, DHX9, DIABLO, DIAPH1, DISC1, DKK1, DLAT, DLG1, DLG5, DMRTB1, DNAAF11, DNAAF9, DNAJA1, DNAJB1, DNAJB11, DNAJB5, DNAJB6, DNAJC1, DNAJC3, DNAJC5, DNAJC8, DNM1L, DNM3, DOCK8, DRD1, DRG1, DTNBP1, DTX2, DTX3, DUSP3, DVL3, DYNC1H1, DYNLL1, DYNLRB1, DYSF, EBP, ECH1, ECHS1, ECM1, EDA, EDC3, EDDM3B, EEA1, EEF1A1, EEF1A2, EEF1B2, EEF1D, EEF1G, EFEMP1, EFHC2, EFNA1, EFTUD2, EGFR, EIF1AD, EIF2S3, EIF3E, EIF3F, EIF3H, EIF3I, EIF3L, EIF4A1, EIF4A2, EIF4E, EIF4ENIF1, EIF4H, EIF5B, EIPR1, ELOVL4, ELP1, EMP3, ENO1, ENTREP3, EPHA2, EPHA4, EPHA7, EPN1, EPN2, EPN3, EPPK1, ERAP1, ERBB2, ERBB4, ERG28, ERGIC3, ERH, ERMP1, ERP29, ESD, ESR1, EVI2A, EWSR1, EXOC1, EXOC4, EXOC5, EXOC6, EXOC8, EXOSC4, EYA4, EZR, F2, F2R, F2RL1, F5, F8, F9, FAM114A1, FAM163B, FAM209A, FAM20C, FAM25C, FANCC, FARSA, FASLG, FASN, FASTKD5, FAXDC2, FBH1, FBLN1, FBN1, FBP1, FBP2, FBXO24, FBXO33, FBXW11, FBXW2, FBXW4, FBXW5, FBXW7, FCGR1A, FCGR2B, FCHO1, FDFT1, FES, FEZF2, FFAR2, FGA, FGD5, FGFR2, FHL1, FHL2, FHL3, FIS1, FKBP1A, FKBP2, FKBP3, FKBP4, FKBP8, FKBPL, FLAD1, FLNA, FLOT1, FLOT2, FLRT3, FMR1, FNDC3B, FNTA, FNTB, FOS, FRAS1, FRMD1, FRMPD1, FRMPD4, FRS3, FSCN1, FUNDC2, FUS, FXYD3, FXYD6, FYN, FZD4, G3BP1, GAB1, GABARAP, GABBR1, GABBR2, GADD45A, GAK, GALC, GALT, GANAB, GAP43, GAPDH, GAPDHS, GAREM1, GARIN1A, GARIN6, GARS1, GAS7, GAST, GATA1, GBA1, GC, GDF15, GDI1, GFPT1, GGA3, GIMAP5, GINM1, GIPC1, GJA5, GJB5, GLB1, GLG1, GLIPR2, GLIS2, GLRX5, GLUL, GMPS, GNA13, GNA14, GNA15, GNAO1, GNAQ, GNAS, GNB1, GNB2, GNB3, GNG2, GNG5, GNPAT, GOLGA2, GOLGA7, GOLM1, GORAB, GOSR2, GOT1, GOT2, GP6, GPATCH8, GPC4, GPC6, GPI, GPM6B, GPR152, GPR25, GPR35, GPR37, GPR37L1, GPRASP3, GPRC5D, GPS1, GPX8, GRB14, GRB2, GRB7, GREB1, GRIA2, GRIN2B, GRPEL1, GSK3B, GSN, GSPT1, GSS, GSTM3, GTF2F2, GTF3A, GUCY1A2, H1-1, H1-2, H1-5, H2AC4, H2AX, H2BC12L, H2BC18, H2BC21, H2BC9, H3-4, HADHA, HAX1, HBA1, HBB, HBD, HBE1, HBG2, HBZ, HCCS, HCK, HDAC6, HDAC7, HEATR5B, HECW2, HEMGN, HES1, HES6, HFE, HGD, HGS, HHIP, HIKESHI, HINT1, HIP1, HIVEP1, HLA-A, HLA-B, HLA-C, HLA-DPA1, HMGA1, HMGN2, HMMR, HMOX1, HNRNPA1L2, HNRNPA2B1, HNRNPC, HNRNPCL2, HNRNPD, HNRNPDL, HNRNPF, HNRNPH3, HNRNPK, HNRNPM, HNRNPU, HOOK2, HPCAL1, HPRT1, HRAS, HRH1, HSBP1, HSD17B10, HSD17B11, HSD17B13, HSP90AA1, HSP90AB1, HSP90B1, HSPA4L, HSPA5, HSPA8, HSPA9, HSPB1, HSPD1, HSPE1, HTR2C, HTR4, HYAL2, IARS2, ICA1, ICAM3, IDH3B, IDUA, IFIT3, IFITM1, IFT140, IGBP1, IGF1, IGF2, IGF2BP1, IGF2R, IGFBP2, IGFBP4, IGFBP5, IGSF21, IHH, IHO1, IK, IKZF1, IKZF3, IL13RA2, IL38, IL7R, ILF3, IMMT, IMPDH1, IMPDH2, ING1, ING4, INKA1, INO80B, INPP5K, INSIG2, IQGAP1, IRF9, ITGB1, ITGB1BP2, ITGB2, ITGB4, ITIH2, ITIH3, ITM2B, ITPKB, JAK3, JOSD2, JPH1, JUN, JUP, KASH5, KAT5, KCNA5, KCNB2, KCNE3, KCNIP1, KCNJ12, KCNJ2, KCNJ4, KCNJ6, KCTD12, KDR, KEAP1, KHDRBS1, KHDRBS2, KIF3C, KIF5B, KIR2DL1, KIR2DL3, KIR2DS1, KIR2DS5, KIR3DL2, KISS1R, KIT, KLF11, KLHL1, KLHL2, KLHL38, KNG1, KPNA2, KPNA3, KRI1, KRT14, KRT18, KRT31, KRT34, KRT40, KRT6C, KRT8, KRTAP1-1, KRTAP10-7, KRTAP10-9, KRTAP12-2, KRTAP21-2, KRTAP3-2, KRTAP5-9, KRTCAP3, KTN1, LAGE3, LAMA4, LAMC3, LAMP1, LAMP3, LAT, LAX1, LBR, LCK, LDAF1, LDHA, LDHAL6B, LDLRAD1, LDLRAP1, LEPROTL1, LGALS1, LGALS3, LGALS3BP, LGALS8, LHFPL1, LIN7A, LIN7C, LITAF, LMNB1, LNX1, LONRF3, LOXHD1, LOXL2, LPA, LPAR3, LRIF1, LRMDA, LRP6, LRPPRC, LRRC15, LRRC40, LRRC59, LRRC8D, LRRIQ4, LRRK2, LSMEM2, LSP1, LSR, LTA4H, LTB4R2, LTBP1, LTF, LUC7L2, LUZP1, LYN, MACF1, MAGEA11, MAGED1, MAGI1, MAL, MALL, MAOA, MAOB, MAP1B, MAP2K1, MAP3K4, MAP3K8, MAPK1, MAPK12, MAPK14, MAPK6, MAPK8IP1, MAPK8IP2, MAPKAPK3, MAPRE1, MAPRE3, MAPT, MARCKS, MARVELD2, MASP1, MAST1, MAST2, MBD4, MBP, MC4R, MCC, MCEMP1, MCF2, MCL1, MCM3, MCM3AP, MCM6, MCM7, MCMBP, MCTS1, MDFI, MDK, MDM2, MED12, MEF2C, MEOX1, MEOX2, MESD, MEX3B, MFF, MFSD11, MFSD6, MGAT1, MICA, MICAL1, MICALL1, MIEF1, MIF, MIMS2, MKS1, MLF1, MLH1, MLH3, MME, MMGT1, MMP14, MMP9, MMS19, MOK, MORN3, MPP1, MPP2, MPP7, MRPL40, MRPS18B, MRPS9, MS4A13, MS4A3, MSANTD3, MSH5, MSN, MSR1, MT-CO2, MTA2, MTHFD1, MTM1, MTNR1A, MTNR1B, MTOR, MTPN, MTUS2, MTX1, MUC1, MYADM, MYB, MYBPC1, MYBPC2, MYBPH, MYC, MYCBP2, MYEF2, MYH10, MYH14, MYH15, MYH8, MYL6, MYNN, MYO9B, MYOF, MYOM1, MYOM2, NAA15, NAALADL2, NAB2, NAP1L1, NAPA, NASP, NAT10, NBEAL2, NCAPH2, NCF1, NCF2, NCK1, NCK2, NCKAP1, NCSTN, NDRG1, NDRG4, NDUFB11, NDUFS1, NEB, NECAB1, NECTIN1, NECTIN2, NECTIN4, NEDD8, NEFL, NEMP1, NEO1, NET1, NEURL4, NF1, NF2, NFIL3, NFKBIA, NGEF, NGFR, NHERF1, NISCH, NKG7, NLGN3, NLRP12, NMD3, NME1, NME7, NMNAT1, NOD1, NOD2, NOL11, NOL3, NONO, NOP2, NOS2, NOS3, NOTCH2NLA, NOTCH3, NPEPPS, NPHP4, NPHS1, NPHS2, NPM1, NPSR1, NR2E1, NR4A1, NRAS, NRIP1, NSF, NSMAF, NTAQ1, NUCB1, NUCB2, NUCLEOLIN, NUDC, NUDCD3, NUDT21, NUDT5, NUFIP2, NUMB, NUP155, NUP205, NUP43, NUP93, NXPE2, OAT, OBI1, OBSCN, OBSL1, OCIAD1, OCLN, OCRL, ODF4, OLFM4, OLR1, OPRK1, OPRL1, OPRM1, OPTN, OR1D4, OR5F1, OSMR, OSTC, OSTF1, OTX1, OTX2, OVGP1, OXTR, P2RX5, P2RY1, P2RY2, P4HA2, PA2G4, PABPC1, PAG1, PAICS, PAK5, PALB2, PARD3, PARD6A, PARP2, PAX6, PAX8, PBRM1, PCARE, PCBP1, PCDHB10, PCLO, PCM1, PCMT1, PCMTD2, PCNA, PCNX1, PCOLCE, PCSK9, PDCD1LG2, PDCD5, PDCD6, PDCD6IP, PDGFRL, PDIA3, PDIA4, PDIA6, PDLIM3, PDLIM7, PDXDC1, PEBP1, PECAM1, PEG3, PELI2, PERM1, PF4, PFAS, PFDN1, PFKL, PFKP, PFN2, PGAP2, PGD, PGK1, PGRMC2, PHB1, PHB2, PHF3, PHGDH, PHLPP1, PHLPP2, PI16, PIAS4, PICALM, PIGP, PIK3CA, PIK3CD, PIK3IP1, PIK3R3, PIK3R4, PILRA, PIN1, PIP5K1C, PITRM1, PIWIL1, PIWIL4, PKIA, PKM, PKMYT1, PKN1, PKP4, PLCB1, PLCB3, PLCD1, PLEC, PLEKHA5, PLEKHF2, PLG, PLIN2, PLIN3, PLN, PLOD1, PLP1, PLS3, PMP22, PNMA5, PNO1, PNP, PNRC2, PODXL, POGZ, POMP, PON2, POSTN, POT1, PPBP, PPIB, PPIG, PPIP5K2, PPP1CA, PPP2CB, PPP2R1A, PPP2R1B, PPP2R2A, PPP3CC, PPT1, PRAM1, PRCP, PRDX5, PREP, PRKAR1A, PRKCA, PRKDC, PRKN, PRLR, PRMT1, PRNP, PROC, PROKR2, PROM1, PROP1, PROS1, PRPF8, PRPH, PRR13, PSEN1, PSMA1, PSMA2, PSMA3, PSMA6, PSMA7, PSMB1, PSMB3, PSMB4, PSMB6, PSMC1, PSMC2, PSMC3, PSMC6, PSMD1, PSMD13, PSMD2, PSMD3, PSMD4, PSMD6, PSMD7, PSME3, PSME3IP1, PSMG1, PSMG2, PTBP1, PTBP2, PTEN, PTGDR, PTGES3, PTGFRN, PTMA, PTP4A1, PTP4A2, PTPN5, PTPN6, PTPRB, PTPRC, PTPRG, PTPRK, PTPRQ, PTPRS, PYGL, PYGM, QRICH2, RAB10, RAB11A, RAB11FIP1, RAB11FIP2, RAB11FIP5, RAB13, RAB14, RAB1A, RAB1B, RAB21, RAB22A, RAB2A, RAB32, RAB35, RAB39B, RAB3D, RAB3IP, RAB5B, RAB5C, RAB6A, RAB7A, RAB7B, RAB8A, RAB8B, RAB9A, RABAC1, RABGEF1, RAC1, RACGAP1, RACK1, RAD50, RAD51, RAF1, RAG1, RALA, RALBP1, RALY, RANBP1, RANBP10, RANBP2, RANGAP1, RAP1A, RAP1B, RAP1GAP, RAP1GDS1, RAP2A, RAP2B, RAP2C, RAPGEF2, RARS1, RASA1, RASSF5, RB1, RB1CC1, RBBP4, RBBP6, RBBP7, RBFA, RBFOX2, RBM11, RBM5, RBX1, RC3H1, RCAN1, RCC1, RCC2, RCN2, RDX, RECQL5, REEP2, REEP4, REEP5, REEP6, REL, RELA, RELL1, REV3L, RFK, RGL2, RGL3, RGS11, RGS14, RGS2, RHOA, RHOC, RHOXF2, RHPN2, RIC3, RIC8A, RICTOR, RIF1, RILPL1, RILPL2, RIN1, RIPK3, RIPOR2, RMDN3, RNASEK, RNASEL, RNF123, RNF167, RNF213, RNF32, RPA2, RPA3, RPL10A, RPL12, RPL23A, RPL24, RPL29, RPL3, RPL32, RPL37A, RPL38, RPL4, RPL7A, RPLP1, RPN1, RPN2, RPRD1B, RPRM, RPS14, RPS16, RPS20, RPS21, RPS26, RPS27A, RPS6KA1, RPS6KA2, RPS6KA6, RPS6KB1, RPS8, RPS9, RPSA, RPTOR, RRM1, RSL1D1, RTCA, RTKN, RTN1, RUFY1, RUMY4, RUNDC3A, RUNDC3B, RUNX3, RUSC2, RUVBL1, RUVBL2, RXFP3, RXFP4, S100A11, S100A13, S100A2, S100A5, S100A6, S100A8, SAE1, SAR1A, SAXO4, SBDS, SCAMP4, SCAND1, SCEL, SCGB2A2, SCIMP, SCN1B, SCN3B, SCN8A, SCOC, SCRIB, SCTR, SCYL1, SCYL3, SDC1, SDC2, SDC3, SDC4, SDCBP, SDCBP2, SDHA, SEC11A, SEC11C, SEC13, SEC16A, SEC22A, SEC22B, SEC23A, SEC31A, SEC61A2, SEC63, SELENOF, SELPLG, SEMA3B, SEMA4D, SEPTIN2, SERBP1, SERF2, SERP1, SERPINC1, SERPINF1, SERPING1, SERTM1, SET, SETDB1, SF1, SF3A1, SF3A3, SFPQ, SFRP2, SFRP4, SFT2D2, SFXN1, SGTA, SGTB, SH3BP5L, SH3GL2, SH3GLB1, SHC1, SHISA5, SHMT1, SHMT2, SIAH1, SIAH2, SIGLEC7, SIM2, SIPA1L2, SIRAL1, SKP1, SKP2, SLC10A6, SLC12A2, SLC14A1, SLC15A5, SLC16A1, SLC16A3, SLC16A7, SLC16A8, SLC1A5, SLC25A1, SLC25A25, SLC25A5, SLC25A6, SLC26A6, SLC2A1, SLC30A8, SLC35F6, SLC38A1, SLC38A7, SLC39A1, SLC39A9, SLC3A2, SLC40A1, SLC41A3, SLC48A1, SLC4A1, SLC4A1AP, SLC4A2, SLC4A4, SLC4A7, SLC61A1, SLC66A2, SLC6A12, SLC71A2, SLCO1C1, SLIRP, SLK, SMAD1, SMAD2, SMAD3, SMAD4, SMAD9, SMAGP, SMC1A, SMC2, SMC3, SMIM1, SMIM3, SMIM5, SMN1, SMPD1, SMURF1, SMURF2, SNAP29, SNAP47, SNAPIN, SNCA, SNCG, SND1, SNF8, SNRNP70, SNRPA1, SNRPB2, SNRPC, SNUPN, SNX18, SNX3, SNX33, SNX9, SOCS6, SOD2, SORBS2, SORBS3, SPAG4, SPAG9, SPATA6, SPATA7, SPINT1, SPP1, SPTA1, SPTAN1, SPTBN1, SPTBN2, SRC, SRFBP1, SRP14, SRP68, SRP72, SRPK1, SRPK2, SS18L1, SSR1, ST14, STAM2, STAMBPL1, STARD8, STAT1, STAT3, STC2, STEAP3, STIM1, STK11, STK11IP, STMN1, STOM, STRAP, STT3B, STX11, STX12, STX16, STX17, STX1A, STX3, STX4, STX5, STX6, STX7, STX8, STXBP2, SUCO, SUMO2, SUN2, SUPT16H, SUV39H1, SYNCRIP, SYNE4, SYNM, SYP, SYT11, SYT2, SYT5, TAB2, TAC3, TACC3, TACSTD2, TAF1, TAF15, TAF9, TAGLN2, TANC1, TANK, TARDBP, TARS1, TAX1BP1, TBC1D10A, TBC1D17, TBC1D25, TBC1D8, TBCA, TBCB, TBCE, TBL1X, TBPL1, TCAP, TCEAL2, TCEANC, TCF4, TCF7L2, TCL1B, TCP1, TCTN1, TCTN2, TEAD2, TEC, TERF1, TERF2, TERF2IP, TEX11, TF, TFAP2A, TFAP2C, TFDP3, TFRC, TGFB1, TGFBR1, TGIF1, TGM2, TGOLN2, TGS1, THAP4, THBD, THPO, THRAP3, TIGIT, TIMM13, TIMM44, TIMM50, TIMP1, TINF2, TJP2, TKT, TLCD4, TLE3, TLE5, TLX3, TM4SF19, TM7SF2, TMED2, TMED8, TMEM100, TMEM106A, TMEM11, TMEM128, TMEM139, TMEM140, TMEM147, TMEM14B, TMEM167B, TMEM218, TMEM231, TMEM234, TMEM50A, TMEM51, TMEM52B, TMEM86B, TMEM97, TMIGD1, TMPPE, TMX2, TNF, TNFRSF10A, TNFRSF10B, TNFRSF21, TNFSF10, TNIP1, TNIP3, TNNT1, TNPO2, TOM1L1, TOMM40, TOP2A, TOPBP1, TP53, TP53BP2, TPD52L2, TPM3, TPP2, TPPP, TPT1, TRADD, TRAF2, TRAP1, TRAPPC6A, TRARG1, TRIM23, TRIM25, TRIM27, TRIM28, TRIM3, TRIM37, TRIM43, TRIM5, TRIM54, TRIM59, TRIM63, TRIM7, TRIM9, TRIP10, TRIP11, TRIP12, TRIP6, TRMT112, TRPM6, TRPM7, TSC1, TSC22D1, TSG101, TSHR, TSN, TSPAN14, TSPO2, TSSK4, TTC21A, TTC3, TTLL12, TTN, TUBA4A, TUFM, TXN, TXNDC17, TXNDC5, TXNIP, TYRO3, UBA2, UBA52, UBAP1, UBC, UBE2D3, UBE2I, UBE2K, UBE3A, UBE3C, UBIAD1, UBQLN1, UBQLN2, UBQLN4, UBR1, UFM1, UGGT1, UGP2, UNC119, UNC93B1, UPK2, UQCRC2, URGCP, URI1, USH1G, USHBP1, USP1, USP15, USP18, USP49, USP7, USP8, USP9X, VAC14, VAMP1, VAMP2, VAMP3, VAMP4, VAMP8, VAPA, VARS1, VASP, VAT1, VAV2, VCP, VDAC1, VDAC3, VEPH1, VHL, VIM, VMA21, VOPP1, VPS18, VPS26A, VPS26C, VPS29, VPS33B, VPS35, VPS52, VSIG4, VSTM1, VTI1B, VWCE, WDR26, WDR48, WSB2, WTIP, WWOX, WWP2, WWTR1, XIRP1, XKR4, XPA, XPNPEP3, XPO1, XRCC6, XRN2, YAP1, YBX1, YES1, YIF1A, YPEL5, YWHAB, YWHAE, YWHAG, YWHAQ, YWHAZ, ZBTB10, ZBTB14, ZBTB16, ZBTB40, ZBTB43, ZBTB8A, ZC2HC1C, ZDHHC15, ZDHHC17, ZEB2, ZFC3H1, ZFHX4, ZFYVE27, ZGPAT, ZIC1, ZNF133, ZNF135, ZNF16, ZNF181, ZNF189, ZNF197, ZNF224, ZNF227, ZNF302, ZNF331, ZNF334, ZNF423, ZNF473, ZNF512B, ZNF563, ZNF565, ZNF583, ZNF584, ZNF593, ZNF605, ZNF606, ZNF619, ZNF660, ZNF836, ZNF92, ZNHIT1, ZNRD2, ZSWIM1
